Paper: PMC6407854
Source: Rummagene, which extracts columns of genes from supplementary tables. Genes are given as human symbols even where the study used another organism, and not in the table's order.

Column: pone.0206268.s002.docx-7-C1
Caption: Questionnaire Amharic version.(DOCX)  Click here for additional data file
Genes (7): C12orf57 C3 C5 C6 C7 C9 SUPT20H

Column: pone.0206268.s001.docx-6-C1
Caption: Questionnaire English version.(DOCX)  Click here for additional data file
Genes (6): C12orf57 C3 C5 C6 C7 C9
